Paper: PMC10045871
Gene lists read by software from the paper's tables and supplementary files (Rummagene). Names were converted to human gene symbols, whatever the organism studied; row order is not kept.

Column: biomedicines-11-00787.nxml--Protein
Caption: of them have an already known role in stem cell differentiation, as seen in **Table 2**  Identified proteins that are associated with stem cell differentiation processesLIMS1HSP90AB1EIF5ALYNS100A4PA2G4FYNCAMK1PTBP1
Genes (9): PA2G4, S100A4, LIMS1, CAMK1, EIF5A, FYN, LYN, HSP90AB1, PTBP1
